Paper: PMC12817713
Gene lists read by software from the paper's tables and supplementary files (Rummagene). Names were converted to human gene symbols, whatever the organism studied; row order is not kept.

Column: 13287_2025_Article_4852.nxml-Table_2-Target
Genes (17): ACSL4, BAP1, BTRC, CHAC1, EZH2, GPX4, HDAC2, IREB2, MT-CO2, SLC39A14, SLC7A11, SMAD2, SRSF1, STEAP3, TAF15, TP53, UBE2Z
